Gene lists read by software from the paper's tables and supplementary files (Rummagene). Names were converted to human gene symbols, whatever the organism studied; row order is not kept.

Genes (7): TNF, IL17A, IL10, CD8A, CD69, PTPRC, CD4
Column: jciinsight-9-166310-s008.pdf-2-Marker

Paper: PMC11143928
